Paper: PMC11464466
Source: Rummagene, which extracts columns of genes from supplementary tables. Genes are given as human symbols even where the study used another organism, and not in the table's order.

Column: mmc1.docx-0-Gene_Symbol
Genes (47): CCL11 CCL2 CCL27 CCL3 CCL4 CCL5 CCL7 CLEC11A CSF1 CSF2 CSF3 CXCL1 CXCL10 CXCL12 CXCL8 CXCL9 FGF2 HGF IFNA2 IFNG IL10 IL12RB1 IL13 IL15 IL16 IL17A IL18 IL1A IL1B IL1RN IL2 IL2RA IL3 IL4 IL5 IL6 IL7 IL9 KITLG LIF LTA MIF NGF PDGFA TNF TNFSF10 VEGFA

Column: mmc1.docx-4-Variables_z_scores
Genes (16): CCL11 CCL2 CCL27 CCL3 CCL4 CCL5 CCL7 CLEC11A CXCL1 CXCL10 CXCL9 HGF KITLG LIF NGF VEGFA

Column: mmc1.docx-7-Variables
Genes (18): CCL11 CCL2 CCL27 CCL3 CCL4 CCL5 CCL7 CLEC11A CXCL1 CXCL10 CXCL12 CXCL9 HGF KITLG LIF NGF PDGFB VEGFA
